Paper: PMC10196211
Source: Rummagene, which extracts columns of genes from supplementary tables. Genes are given as human symbols even where the study used another organism, and not in the table's order.

Column: fragi-04-1154005.nxml--Gene_name
Caption: (Solis BioDyne, Estonia) using the Rotor-Gene Q (QIAGEN, Netherlands) and the respective primer pairs (**Table 1**)  Sequences of RT-qPCR primersGAPDHPDPNNTN1TGM2PPP1R14Ap53p21CXCL8COMPMMP3MMP1PRPF19 (SNEV)CXCL1CCL2
Genes (12): CCL2, COMP, CXCL1, CXCL8, GAPDH, MMP1, MMP3, NTN1, PDPN, PPP1R14A, TCEAL1, TGM2
